Gene lists read by software from the paper's tables and supplementary files (Rummagene). Names were converted to human gene symbols, whatever the organism studied; row order is not kept.

Genes (5): F2, CD1D, F5, F3, CD1A
Column: 1471-2180-9-258.nxml--Unnamed_2

Paper: PMC2804598
